Gene lists read by software from the paper's tables and supplementary files (Rummagene). Names were converted to human gene symbols, whatever the organism studied; row order is not kept.

Genes (171): ABCB6, ABCB7, ABCC8, ACO1, ADAM10, ADCY1, ALDH3A2, AMFR, APOE, APP, ASIC1, ATF6, ATG7, ATP5IF1, BAIAP2, BDNF, BLOC1S5, BOK, BSCL2, C9orf72, CADM1, CALCB, CBLC, CD300LF, CD38, CLASP2, CLEC11A, CLSTN1, COX6A2, CST5, CUL4B, CYB561A3, CYP1A1, CYP1A2, CYP4V2, CYSLTR1, DDIT3, DDX21, DLX1, DOHH, DSCAM, DTNBP1, EGF, EIF2AK3, EIF4EBP2, EMX2, ERCC3, ERCC4, ESR2, FANCD2, FBLN5, FDX2, FDXR, FGF21, FOXO1, FTH1, FTL, GABBR2, GH1, GLRX3, GNB5, GRIA1, GRIA2, GRIN1, GRM2, GSR, HNF4A, HNRNPA2B1, HNRNPH1, HSF2, HTT, IBTK, IL15, IL5, INSL5, IREB2, KLF1, LCLAT1, LEP, LGI1, LIPE, LONP1, LRP1, LRP8, LRRK2, MAP4K4, MAPK8IP1, MAPT, MAT1A, MC4R, MECP2, MED13, MMP12, MPG, MTOR, MYC, MYCL, MYH7B, NCOA2, NDUFS1, NEURL1, NFE2L1, NFE2L2, NGFR, NLGN2, NOCT, NPAS1, NPAS3, NR1D1, NR1H4, NR3C1, NUBP1, OPTN, PDE6B, PDE8A, PFKFB4, PFN1, PICK1, PITX2, PLA2R1, PLAGL1, PLEKHM1, PML, PPARD, PPARG, PPARGC1A, PPME1, PRKG2, PRKN, PSEN1, PSMB1, PTF1A, RCAN1, RICTOR, RIN1, RNF43, RTN2, RTN4, S100A8, S100A9, SCLY, SH3GLB1, SIDT2, SLC2A3, SLITRK5, SMYD1, SNCA, SOD1, SPG7, SPTBN2, SRR, SRSF10, STIM1, TAF10, TBR1, TF, THRA, TMEM106B, TOP2B, TP53, TP53RK, TRNAU1AP, TSC2, TXNRD1, UBQLN2, UCHL1, ULK1, WT1, YWHAB, ZFAT, ZNRF3
Column: Table_5.XLSX-IPA_Regulator_Analysis_Fig3D-2000-2021_QIAGEN_All_rights_reserved

Paper: PMC11685747
